Source: Rummagene, which extracts columns of genes from supplementary tables. Genes are given as human symbols even where the study used another organism, and not in the table's order.

Genes (8): IFNA1, IL13, IL17A, IL22, IL4, IL5, IL9, TNF
Column: JIR2016-7803091.nxml--Cytokines

Paper: PMC5110869
